Gene lists read by software from the paper's tables and supplementary files (Rummagene). Names were converted to human gene symbols, whatever the organism studied; row order is not kept.

Genes (7): CERS2, CERS6, SGMS1, SGMS2, TBP, CERS4, CERS5
Column: mmc1.docx-0-Gene_name

Paper: PMC11179623
